Paper: PMC3113237
Source: Rummagene, which extracts columns of genes from supplementary tables. Genes are given as human symbols even where the study used another organism, and not in the table's order.

Column: 1752-0509-5-73.nxml--Protein_2_Name
Caption: The MLE approach was able to predict novel SLGIs. Table **2**  Predicted new synthetic lethal genetic interactions with probability greater than 0.9DYN1BRF1RET1RPA190RPO21RPA135RPO31SPT16SUA7RPB2
Genes (6): POLR2B VSX2 BRF1 POLR1A POLR1B SUPT16H
